Source: Rummagene, which extracts columns of genes from supplementary tables. Genes are given as human symbols even where the study used another organism, and not in the table's order.

Genes (11): BAX CASP9 CDK2AP1 CDKN1A GAPDH KDR NOS3 PLA2G4A PTGS2 TP53 VEGFA
Column: biomedicines-09-00829.nxml--Gene_Symbol
Caption: ΔCt “control.” The information of all primers used in this study is listed in **Table 2**  Primers used in the studyVEGFAKDRNOS3PLA2G4APTGS2CDKN1ATP53CDK2AP1CASP9BAXGAPDH

Paper: PMC8301484
